Gene lists read by software from the paper's tables and supplementary files (Rummagene). Names were converted to human gene symbols, whatever the organism studied; row order is not kept.

Genes (88): CAPN3 TIMD4 ZNF664 SLC39A8 PLTP PLA2G6 LIPG FRMD5 MC4R HNF1A HPR FRK CETP LIPC RAF1 ANGPTL3 DNAH11 ZNF648 TRIB1 TRPS1 GALNT2 MYLIP CMIP LPL TTC39B IRF2BP2 ANGPTL4 KLF14 GPAM PGS1 NAT2 CYP26A1 APOE HNF4A TYW1B JMJD1C PPP1R3B LDLR CITED2 ABCA8 CTF1 STARD3 OSBPL7 MTARC1 ERGIC3 MLXIPL SCARB1 SPTY2D1 GCKR IRS1 SORT1 CILP2 LILRA3 ABCA1 LACTB PLEC NPC1L1 BRAP MAP3K1 PABPC4 ABO PDE3A AMPD3 HMGCR RAB3GAP1 UBE2L3 HFE APOA1 PCSK9 APOB UBASH3B MAFB LPA COBLL1 KLHL8 LRP1 MVK TOP1 LRP4 NYNRIN ST3GAL4 MSL2 SBNO1 ILRUN PINX1 ARL15 CYP7A1 LCAT
Column: pone.0048663.s002.doc-0-Locus
Caption: excluded from subsequent analyses, as the GOLDN cohort is entirely comprised of European Americans (**Table S1**)  Characteristics of loci identified by Teslovich et al. to be associated with plasma lipids in the GOLDN population. (DOC)  Click here for additional data file

Paper: PMC3485381
